Source: Rummagene, which extracts columns of genes from supplementary tables. Genes are given as human symbols even where the study used another organism, and not in the table's order.

Genes (7): CYBA, CYP2E1, IL6, IRF3, IRF7, LY96, NCF1
Column: v1.xml-Table_1-Target_Gene

Paper: PMC7137387
